Paper: PMC13525079
Source: Rummagene, which extracts columns of genes from supplementary tables. Genes are given as human symbols even where the study used another organism, and not in the table's order.

Column: v1.xml-Table_2-Enzymes
Genes (14): EHMT2, EZH2, FUT8, KAT2B, NEDD8, PADI4, PIAS1, RNF183, RNF186, RNF5, SENP7, SIRT1, TNFAIP3, ZDHHC7
